Gene lists read by software from the paper's tables and supplementary files (Rummagene). Names were converted to human gene symbols, whatever the organism studied; row order is not kept.

Genes (10): C2, MT-ND1, MT-ND2, MT-ND3, MT-ND4, MT-ND4L, MT-ND5, MT-ND6, SEMA4D, TWF1
Column: ijgm-14-5719.nxml--Gene
Caption: with the rCRS and the mtDNA variants were screened. As can be seen in **Table 4**  mtDNA Sequence Variants in Two Chinese Families with Maternally Inherited Diabetes and DeafnessD-loop12S rRNA16S rRNAtRNALeu(UUR)ND1ND2CO1CO2NC7A8A6CO3ND3ND4LND4ND5ND6CytB

Paper: PMC8454214
